Gene lists read by software from the paper's tables and supplementary files (Rummagene). Names were converted to human gene symbols, whatever the organism studied; row order is not kept.

Genes (5): CP, DMPK, ELANE, NRG1, OCA2
Column: fnut-09-817557.nxml--Nutrient_levels
Caption: expression of 15 genes including FATP5, CD36, FABP3, FABP7, ACSL1, Gadd45G, SCD, IRS3, FAS (**Table 7**)  Differentially expressed genes related to lipid metabolismFATP5CD36FABP3FABP7ACSL1Gadd45G/SCDIRS3FASHSLACOX3ADPNLEPADCY8PIK3CDPIK3CGPRKG2FoxO1MAPK10CAMKK1

Genes (16): ACOX3, ACSL1, ADCY8, CAMKK1, CD36, FABP3, FABP7, FAS, LEP, LIPE, MAPK10, PIK3CD, PIK3CG, PRKG2, SCD, SLC27A5
Column: fnut-09-817557.nxml--Gene_name

Paper: PMC8978796
